Gene lists read by software from the paper's tables and supplementary files (Rummagene). Names were converted to human gene symbols, whatever the organism studied; row order is not kept.

Genes (5): NEK10, HACL1, ANKRD28, SLC4A7, CPQ
Column: pone.0189544.s003.docx-0-Gene
Caption: five other regions on chromosome 2 in males with less obvious SNP frequency skew (**S3 Table**)  Regions on chromosome 2 which showed skew for SNP frequency differences from WGR in males.For each region, the table lists the location, the Maximum SNP frequency difference between resistant and susceptible, the calculated P-value (see text), the gene found in the region, and the function of that gene.(DOCX)  Click here for additional data file

Paper: PMC5749702
